Paper: PMC12607459
Gene lists read by software from the paper's tables and supplementary files (Rummagene). Names were converted to human gene symbols, whatever the organism studied; row order is not kept.

Column: cancers-17-03439.nxml-Table_1-TFsInvolved
Genes (12): ETV6, LMO2, MXI1, MYC, MYOG, NPM1, PAX5, RUNX1, RUNX2, TFE3, TP53, WT1
